Source: Rummagene, which extracts columns of genes from supplementary tables. Genes are given as human symbols even where the study used another organism, and not in the table's order.

Genes (974): RNF39, DSPP, VANGL1, PARD6B, CTF1, SCEL, CLIC3, QTRT1, KAT2A, CABYR, PPL, MYL4, LRPAP1, SHROOM2, CSNK1G2, CLDN8, CXCL3, POR, USP53, PI3, IL10, PSAT1, ABCG1, MCF2, LY6D, GDAP1L1, ART4, SCT, USF2, PTTG2, SORL1, RPL37A, RIT1, DCTN6, CHGB, THOC1, CD38, FZD2, CCND3, SERPINA3, GINS2, KANK2, FAM168A, B4GALT3, ABCC10, HMGCS1, ATP6V1F, RANBP2, NAT8, EIF3A, LOXL2, DLC1, ZC3H7A, PRKD3, MPDZ, SSPN, PIH1D1, CCL11, GINS1, MAN2A1, PIK3C2B, MT1E, COL8A1, FRAT2, KIF4A, CIAO1, KDELR3, MED15, FTCD, KIF20A, NID1, SSR3, ETFB, PLA2G15, SLC16A5, ZBTB39, INPP5D, SSRP1, SRP72, CORO1A, FAM20B, BGN, PCGF1, SLC26A2, GATA6, CEBPA, MAPK3, ZNF573, ABI1, SERPING1, SGCB, PPP2R2A, MATN3, SMPD1, AGMAT, FGD6, HLA-C, ARID4B, ROCK2, UBE2H, HMGN4, CES2, CRNN, INHBB, DHX16, MYLK3, MAGEF1, DYNC1LI2, GPC4, CC2D1A, NPR3, FADS3, PLOD1, CBLB, SRBD1, SCG2, CEP290, SORT1, CCNP, RAB11FIP1, COL5A2, NUDT4, PSORS1C2, MFGE8, ZC3H15, RAP2B, EDC4, SNX13, TM9SF4, TNKS2, HSD17B12, PTPRG, CCDC102B, PTBP1, HJURP, CAPZA1, CDH2, SLC75A1, TLL1, SLC22A4, COTL1, ADCY7, C3AR1, PNPLA4, HNRNPL, PTPRB, PNOC, DEF6, PLEKHM1, UNC93A, OAT, CALML3, AZIN1, RBM15, ELOVL2, L1CAM, MALT1, FLRT2, DDX41, POPDC3, TSPAN6, ZBTB10, RS1, DYNC2I1, LRP3, MRPS2, WDR41, GANAB, CYP2C18, YOD1, PTK6, TASP1, MTHFD2, KMO, TBC1D10B, TRMT1, SLCO2A1, TREM1, SLC44A1, SEL1L, NRIP3, LRIG1, S100A8, SATB2, ALG11, SCGB2A1, FUT3, UBAP1, RANBP6, DIP2C, LMAN2, ACAT2, AMOTL2, ACTR3, CHST11, TGM3, GPKOW, G6PD, APLP2, BTBD3, CSTB, TRIM29, ARHGDIB, DHX9, F12, ATP6V1G1, LHFPL2, SLC38A2, FOXD1, VAMP2, RASIP1, GFOD1, PIK3R4, GTF2F2, DEFB1, PRIM2, FCGR2C, PABPN1, LCAT, HELZ, TMEM51, MAP1B, LRRC32, SULF1, DHRS3, KRT24, ATG16L1, SAP30, ALDH1B1, TUFT1, JAK3, ECM1, HSDL2, MYH7, LGALS7, THOC5, OGFRL1, RIMS3, SCAMP2, SHMT2, HES1, ZCWPW1, STAM, IQCK, NDUFA5, CEACAM6, NAV3, NF2, HLF, TPM1, ENC1, LILRB4, ZNF239, SMARCD2, TDO2, TNNC1, CDH22, GPN1, HOXB6, NASP, FH, TUBA3E, CELSR2, PDCD6IP, WWTR1, MICA, IFI16, CDH11, SERPINE2, GSTO1, PIGG, SPRR2D, RAB11A, PALM2AKAP2, SPECC1L, THSD4, RNF8, PDGFC, DAB2, RECQL, NID2, USP47, GTF3C1, BBS9, MCCC2, MGP, TATDN2, TMEM209, BCL2L13, DYNC1I1, CNTNAP1, APOBEC1, SPOCK2, RHOF, H2BC14, LYPD3, KLK1, CLPTM1, GRAMD4, PHACTR4, MTR, YWHAH, SLC12A6, DNAH17, CYP4F11, IL36R, MRPL3, NFU1, LMNB2, ELP4, RWDD2B, SLC24A3, OVOL1, LDOC1, CHSY1, SMAD7, FZD10, SSR2, ZNF12, ZDHHC13, LONP2, TM9SF2, TBC1D2B, PRDX4, CRYL1, ATL2, PSMG2, NECAP1, WNT4, SCD5, HOXC10, STX10, RMND5B, ERLIN1, LANCL2, POLB, ATG10, CLEC2B, MYC, CST1, CST4, MSLN, PSMD7, PFDN1, OCEL1, ADK, FLNA, PLCB4, ZNF174, TMEM121, TMEM127, FGF8, FLG, SEC62, AIRE, TOR1A, HMBOX1, FLT1, MAP4K3, ADD2, TNS3, VSIG4, ELL, RPN2, RPL34, KIF15, MMP2, TPX2, MOSPD3, HEY1, EID1, CYP2C19, SMARCA1, PALS1, PLK2, FOXN1, RBM7, HARS2, TMEM158, PABPC1, KBTBD2, ULK2, GNAZ, RPS20, ZNF652, THBS4, GRB7, POLH, CIDEB, ACADM, BMPR1A, WNT7B, COMP, PXDN, LRRC59, HS3ST3A1, SPRY1, ARHGAP22, WDR46, OR1F1, ZNF701, HRH3, PTX3, ACTA2, ARHGEF5, PTGDR, PSMC3, LRFN4, KRI1, KRT13, PSMD2, ASNSD1, WRNIP1, ADAM11, TM9SF3, TIMP1, LAMB1, KIF5B, RAD52, FKBP4, GNA11, ZNF764, ADRA2C, PIK3CA, MRPL4, GCHFR, NMUR1, GNB1L, CNIH3, SRPX, CRYAB, MUSK, DIAPH2, C1R, CPD, H2BC17, SEC24D, TNFAIP6, LASP1, MXRA5, TBL2, MYO5A, IFT70A, GGT1, PHF10, TTYH1, RSF1, CHEK1, TRIP10, CLDN7, EPB41L2, EPS8L1, FXR1, RRM2, CHRNB1, CCND1, ETF1, LMCD1, PRRG1, FAHD2A, IGFBP6, CDC42BPA, MAPKAPK3, CEL, SACM1L, KIF26B, CCNA1, MNAT1, MREG, CLTC, KRT9, SEC63, HNRNPH2, IMPACT, COX6B1, SUMO3, FTO, ATP6V0E1, S100P, LPP, NME3, POLR3C, METAP2, PDK1, MARCO, TGFB2, NR2F6, MAP4K4, CDK8, SPATA2L, RCC1, CCNO, HSPB1, CDC42EP3, TRRAP, VPS4B, IGF1, ZNF562, SPCS3, ESF1, TGFB1I1, DHRS2, SLC35C1, TPMT, PELI2, LRRC41, NOX4, PXMP4, ADCK2, COG8, FAM53C, PSMB5, FJX1, LETM1, RGS16, TIMP3, ANP32E, RAB9A, MAGEA1, RRBP1, EFR3A, IFT52, EAF2, KLF4, RNF138, MTHFR, FBXO46, KRT4, ZNF266, NUP153, YEATS2, DLGAP1, GPX7, CLDN17, SPP1, ATMIN, POLR2I, ZBTB38, TIGD6, SDC2, SLC4A1, GJA3, STUB1, EIF4A2, SMURF2, IL2RG, AHDC1, ATRX, SERP1, NRIP1, ZMYND8, PRKCH, FXYD6, RABIF, SPON2, CALU, CKAP4, CNN3, ZNF22, PSME4, HTR2C, ZCCHC24, EGLN3, ADAMTSL4, PTPRZ1, ACD, ENTPD3, ABHD6, ABLIM3, ADAMTS5, HOMER1, PBX1, PRKD1, ARL4C, PGM3, PERP, RGS19, HOXD12, PBOV1, MRPL15, PA2G4, ABCG4, FBLN2, SNAP29, PRPF3, ARL6IP5, HCK, FGF20, DNAJC24, IL1R1, PKD2L1, GPI, SYNPO, PPP1R12B, NUP133, DPF1, PIP5K1A, SIN3B, BCHE, STAT5B, ENG, SLC16A3, NUP210, LDHB, FLT4, PCTP, NCK1, ZDHHC18, SLC35D2, RALGPS1, CLCA4, RAPGEF4, CEACAM5, RGS4, RCAN2, PPAN, GNGT1, CUL7, PNPLA2, GJC1, RPL36, PANX1, WSB2, PDE4A, TMEM184B, AARS1, CAPN11, TERF2IP, FZD7, SGPP1, MYO1A, MRPL12, SH3GLB2, SEC61A1, TMEM222, HDLBP, CNIH4, JAG1, SMARCAL1, DPF2, INSIG1, TSPYL5, CSRP2, NDRG1, CCL20, TMEM147, NUAK2, KIR3DL1, PRSS1, FABP4, POMP, SERINC1, DPH5, PDE10A, CEP63, STAT6, HSD17B11, AVPI1, ENPP2, HLA-E, H3C3, CARS1, RGS14, ZNF444, DKC1, PSMC1, KIF3A, CD93, EXOC5, SCNN1D, GCLM, KCNJ8, LPL, SCRN3, PADI1, RAB17, EREG, MAPK1, PKD2, GPR153, AOC3, IDH3G, CSF3, DRC9, SLC38A6, PIK3R2, KIF18A, TP53TG5, ICAM2, PSKH1, HOXD10, PDPN, PCNA, IL15, COX7B, MYO10, PRMT7, CD151, MMP7, OPA3, CLASP1, KLF7, TXNRD1, VBP1, CLEC11A, CNGB1, DDX51, RPS6KA3, HARS1, ZNF7, DTL, ICAM3, JAK1, MAN1B1, TSN, CAMK2G, XYLT2, TRIM23, CDC42EP4, ARHGAP29, TRPM6, NHERF1, TPST1, HOXC5, AP1G1, GTF2E2, SOAT1, TM4SF1, BACH2, AFF4, SF3A3, ARL14, ARF5, NUP160, SMC1A, NHLRC2, YPEL5, INSIG2, PELO, ARMC9, TCF25, KLHL35, SLC66A2, CDCA8, COCH, CPS1, CYP39A1, ZFPM2, HSPA4L, BFAR, PTPN13, SCNN1A, TPPP3, KIF16B, SLC4A1AP, CACNA2D3, CSGALNACT2, ABCB7, COX6C, TFPI2, TDRD3, MMACHC, THUMPD2, CYP2E1, IRS1, UCP2, SMUG1, DHRS1, SFRP4, RPRM, CHUK, FSTL1, KRT75, REEP4, DPEP1, KLF3, SHANK2, EDNRA, PRKAR1A, LRP12, IRS2, VAMP3, CXCL11, FN3KRP, CCDC9, DENND1C, HRH1, DNAJB4, HOXD11, GNAI3, ALG6, SPRR1B, BUB1B, TAC1, GPS1, ENO2, RASL11B, DGKE, SLPI, EVL, CCT4, CENPE, HCFC2, COX7C, GPAA1, COL10A1, MYCBP2, RNF6, LAPTM4A, INPP5A, CHST10, RXRA, EXPH5, ZFX, PTPN14, TYW1, DNAI1, ACTL6B, MAK16, TGM1, SLC2A10, CLEC16A, MEF2D, BAAT, PDGFB, MMP10, LMO7, VPS37B, SSB, USP12, GALNT2, TUBA3C, HIRA, GDI1, MNDA, UTP6, EIF4G3, DDX50, IGFBP3, TPM4, IPO5, ALOX12B, ZBED2, WWC2, SP1, GABRA2, ITGBL1, IGF2R, CD59, GREM1, SPATA2, SLC25A1, PDLIM3, SMC4, DNAAF11, MTCH2, CARM1, CDC73, YKT6, PLCXD1, POLR3G, PTPN6, ABHD5, LIMS1, GSTA4, RHCG, LRRC15, INTS9, ELOVL5, HLA-DOB, F2R, TMEM185B, TBC1D1, TOMM40, BTN2A1, QPCT, TRAM2, FES, SLC22A3, SH2B2, SLC15A2, SNTB2, PLEKHA8, BBS10, H1-0, SYNPO2L, TMEM106B, PXN, KLHL1, GPD1L, MAN2B2, RIC8B, RNMT, PES1, P2RY1, PARP11, TCF4, STAT1, SEPHS1, ATP6V1C1, ECM2, MPZL1, A2M, CNNM4, SCO2, SLC25A24, ZNF212, CHST7, KCNJ16, HLA-F, ACTR1A, SLC39A1, APH1A, PRRG4, CDT1, OLFML2A, FOXF2, NEO1, POU4F1, SNAPC2, PDZK1IP1, BCL3, JUNB, CLCN5, PCCB, CNOT8, KCNH4, DKK2, NT5E, CRYZL1, CALM3, DPYSL3, DDOST, PDGFRB, SOCS1, RPAP3, MRPS35, LBH, CKB, GATA2, SUPT6H, ANTXR1, TRIM44, RPL13A, ARPC5, PAPSS2, WNT2B, TIAM1, TP53BP1, RNPS1, HEXA, CALCB, CCDC87, PRSS8, TLK1, DUSP12, MAGEB2, RUSC2, GGT5, MAP9, NT5M, AMIGO2, NPTXR, KLK12, VAMP4, POGK, CDKN2AIP, PDE3B, LDAF1, LRRC37A3, GSTZ1, CD99, TM7SF3, THY1
Column: 40001_2022_829_MOESM2_ESM.xlsx-MetaDE-test-sig-Symbol
Caption: A total of 981 DEGs were detected among TCGA datasets, GSE**2**  Additional file 2. The differentially expressed genes among TCGA, GSE25727 and GSE27020 datasets

Genes (206): FOXN1, FAM53C, IFI16, ZNF562, KAT2A, TLK1, TMEM209, ARHGAP29, HRH1, ACADM, HLF, GSTA4, TMEM185B, FOXD1, FABP4, CLEC11A, CEL, DRC9, PTPRZ1, HSDL2, MRPL3, MMP2, WWC2, PDPN, MAGEB2, MAPK1, GALNT2, ABLIM3, SCNN1A, TIMP3, NID1, POMP, SPRY1, GRAMD4, SMARCD2, SP1, RIMS3, TYW1, CIDEB, ATP6V1F, BCL3, TP53BP1, POGK, HOXB6, PANX1, PIK3R4, ZNF212, NCK1, KIF5B, CD59, SLC22A3, ZBTB39, LMO7, CD151, CSGALNACT2, NUP133, SLC16A5, PNPLA4, SHMT2, PRRG1, NDRG1, CACNA2D3, HNRNPL, GATA6, ACAT2, MT1E, CC2D1A, GRB7, EDNRA, NDUFA5, PRDX4, ANP32E, RPAP3, RXRA, KLF7, PIK3C2B, PXN, CCNO, MAN1B1, PPP1R12B, CSNK1G2, CLDN7, PSAT1, DHX9, PTPN6, FADS3, ARHGEF5, TSN, OAT, ARID4B, AMOTL2, GJC1, SSR3, ZC3H15, PTPN13, NR2F6, BCL2L13, FAM20B, TFPI2, MRPL4, CNNM4, ARHGAP22, GCLM, CLEC16A, ARL14, APH1A, PTX3, CARM1, PCCB, FKBP4, CHST11, NUP210, FOXF2, CD99, POU4F1, MMP10, HSPB1, CLASP1, TREM1, TUFT1, RHOF, NHERF1, FJX1, SRPX, PPP2R2A, CHST7, CDH22, GCHFR, CDH2, DKC1, SEPHS1, TBL2, CIAO1, G6PD, TRMT1, DIAPH2, PDGFC, RABIF, ZNF22, PRRG4, PRKCH, SPON2, DENND1C, GTF2E2, ENC1, ABI1, INSIG1, LOXL2, ZNF174, EREG, CCDC87, HSPA4L, ZNF764, CALM3, INTS9, FH, ADCK2, COL5A2, PLOD1, CTF1, KRI1, PALM2AKAP2, GATA2, ART4, PLK2, HS3ST3A1, PRSS1, CD38, PCTP, SLC24A3, HIRA, CYP39A1, QPCT, TBC1D10B, EID1, FBXO46, GPD1L, POR, CNN3, CHUK, PLEKHM1, FLRT2, PDGFB, DGKE, SGPP1, RNPS1, PIGG, SPATA2, ZDHHC18, CLDN8, RASIP1, RS1, RALGPS1, SUMO3, TM7SF3, MRPS35, DYNC2I1, TMEM127, SLC44A1, KIR3DL1, STAT6, UBE2H, TLL1, FZD2, STAM, NT5E
Column: 40001_2022_829_MOESM3_ESM.xlsx-unicox-infor-sig-ID
Caption: using univariate Cox regression analysis with a threshold of P < 0.05 (Additional file **3**)  Additional file 3. Screening of prognosis-related differentially expressed genes using univariate Cox regression analysis

Genes (11): MMP10, POR, GATA2, CD38, SLC24A3, FH, HR, ZNF212, FOXD1, GRAMD4, CC2D1A
Column: 40001_2022_Article_829.nxml--Symbol
Caption: A total of **2**  Information of optimizing DEGs combinationHRCD38ZNF212PORCC2D1AGRAMD4FHSLC24A3GATA2FOXD1MMP10

Paper: PMC9661785
